Source: Rummagene, which extracts columns of genes from supplementary tables. Genes are given as human symbols even where the study used another organism, and not in the table's order.

Genes (322): ALK ROCK1 SMG1 IRAK2 NME5 PAK3 STK33 LCK SRC BAZ1B DAPK3 BRSK1 PHKG1 MAST2 CDKL2 DCLK1 SGK2 MYO3A PIM2 RSKR MYO3B HUNK TAF1 PRKX PRAG1 BTK COQ8B EPHA10 BRD4 MARK1 LIMK2 MAST3 LRRK1 NEK10 LATS2 ATR CDC7 CAMKK1 EPHA3 MAP3K6 DDR1 SCYL1 WNK4 OSR1 BMX STK26 DYRK1B PBK RET WNK1 ABR FGR DYRK4 PAN3 ADCK1 PLK2 PIM3 PKN3 NME6 DYRK2 ABL1 CLK1 DAPK1 RIPK2 KSR2 TESK1 PKD1 NEK1 BMPR2 KIT NUAK2 EPHB3 CDK4 TRIO PDK1 TBK1 CDK5 INSR CAMK2B RIOK1 VRK2 PAK1 DCLK2 CDK10 BCKDK PKN2 RIOK3 MAP2K1 NEK6 TSSK3 ADCK5 TAF1L MAPKAPK5 CAMK2G IRAK3 NEK7 HIPK4 ERBB4 BMPR1A CASK CAMKK2 FGFR4 PINK1 ZAP70 FGFR2 FRK RAF1 PKN1 MAST1 TTBK2 ROR1 LYN TESK2 PSKH2 TLK2 JAK2 ERBB3 TTN NEK2 TIE1 EPHA2 CDK3 FES GAK CERT1 EPHB6 MAP3K1 BMPR1B BRD2 PLK1 FLT3 MYT1 PAK4 ROR2 WNK3 IGF1R NRBP2 RIPK1 CDK8 TGFBR1 SGK3 EPHA6 FLT4 DCLK3 GTF2F1 MAP2K4 SNRK ITK EPHB4 ABL2 CDK11A ATM DDR2 GASK1A WNK2 EPHB2 SRM AKT2 PEAK1 DAPK2 CLK2 CSK FASTK CAMK1D SGK1 BRAF CAMK4 ILK TTK PASK NEK9 NEK5 BCR MARK3 RIPK3 IRAK1 NEK3 TTBK1 SPEG NEK11 SCYL3 PHKG2 FLT1 PAK6 LATS1 NRBP1 PIM1 NLK MARK2 HIPK2 FAM20C MET PAK2 MELK TXK ERBB2 RYK MAP3K2 BRD3 NEK4 EEF2K CDK2 AKT1 TSSK2 ULK2 VRK1 CDK7 ARAF CAMK1G MAPKAPK3 LRRK2 MAPKAPK2 MASTL SRPK2 NME9 NME8 CDKL1 NRK CDKL5 FGFR1 MAK FAM20A ULK4 MAP2K7 MLKL MAP2K3 NEK8 MAP3K20 POMK PLK3 TGFBR2 TYK2 TNIK OBSCN MAP3K5 KSR1 WEE1 TBCK EPHB1 CLK3 FYN PDGFRB CDKL3 HIPK3 CDKL4 SLK RIOK2 MAP3K3 CDK9 CAMK2D MAP2K6 MST1 BUB1 CILK1 VRK3 MAP2K2 AAK1 EGFR LIMK1 MAP3K4 TYRO3 PLK4 ROCK2 BRSK2 BLVRA PDGFRA TSSK4 BAZ1A GASK1B JAK3 CDK19 BRDT TEC MOS EPHA7 SRPK1 PIK3R4 GSK3B RNASEL BLK EPHA5 NUAK1 JAK1 SCYL2 FER GSK3A FAM20B SYK MARK4 MUSK MAP3K7 EPHA8 CDK6 TLK1 DYRK1A ULK3 NME3 HCK IRAK4 CAMK2A TRRAP TNK1 ULK1 KDR AXL PKD2 PSKH1 FGFR3 EPHA1 AKT3 ADCK2 CDK11B GCK DYRK3 NME4 EPHA4 LTK CLK4 MAST4 MAP2K5 ACTR2 HIPK1
Column: mmc3.xlsx-Sheet1-Table_S2_Gene_expression_comparison_of_GSE67089

Paper: PMC6931196
